Paper: PMC4740906
Gene lists read by software from the paper's tables and supplementary files (Rummagene). Names were converted to human gene symbols, whatever the organism studied; row order is not kept.

Column: srep20488.nxml--Unnamed_1
Caption: of MS/MS data. However, CRM197 neoglycopeptides carrying the glyco-epitope constructs used in this study (**Table 1**)  Overview on linker, spacer and glycan epitope constructs used in this studyAbbreviationDSAPNPC2C5LST3PS1GLCLPG
Genes (6): PSEN1, C5, C2, APOE, MMP11, PNP
